Paper: PMC11763774
Source: Rummagene, which extracts columns of genes from supplementary tables. Genes are given as human symbols even where the study used another organism, and not in the table's order.

Column: cancers-17-00221.nxml-Table_1-Marker_1
Genes (11): CD4, NRP1, TCL1A, CD8A, CLEC4C, IL3RA, CD19, CD34, TCF4, CD14, NCAM1
